Paper: PMC11007886
Gene lists read by software from the paper's tables and supplementary files (Rummagene). Names were converted to human gene symbols, whatever the organism studied; row order is not kept.

Column: 12987_2024_528_MOESM2_ESM.docx-2-Gene_Name
Genes (13): ABCB1 CDH5 CLDN5 INSR JAM2 OCLN POU5F1 RPL30 SLC1A1 SLC1A2 SLC1A3 TGFB1 TJP1
